Paper: PMC6457012
Source: Rummagene, which extracts columns of genes from supplementary tables. Genes are given as human symbols even where the study used another organism, and not in the table's order.

Column: 40425_2019_563_MOESM3_ESM.xlsx-Fehrenbacher_2016-T-effector_IFNG_signature
Caption: 100 ng RNA was hybridized to the beta version of the NanoString PanCancer IO **3**  Table S2. Gene membership of the prognostic and immunotherapy response predictive gene signatures and corresponding references. (XLSX 40 kb)
Genes (7): CXCL10 CXCL9 EOMES GZMA GZMB IFNG TBX21

Column: 40425_2019_563_MOESM3_ESM.xlsx-Prat_2017_PMID_28487385-CD8_T_cells
Genes (5): CD8A CD8B FLT3LG GZMM PRF1

Column: 40425_2019_563_MOESM3_ESM.xlsx-Prat_2017_PMID_28487385-Cytotoxic_cells
Genes (5): GZMA GZMH KLRB1 KLRD1 KLRK1

Column: 40425_2019_563_MOESM3_ESM.xlsx-Prat_2017_PMID_28487385-DC
Genes (5): CCL17 CCL22 CD1A CD1B CD1E

Column: 40425_2019_563_MOESM3_ESM.xlsx-Prat_2017_PMID_28487385-Th1_cells
Genes (5): CCL4 CD38 CTLA4 IFNG LTA

Column: 40425_2019_563_MOESM3_ESM.xlsx-Prat_2017_PMID_28487385-Tcells
Genes (8): CD2 CD3D CD3E CD3G CD6 CD96 LCK SH2D1A

Column: 40425_2019_563_MOESM3_ESM.xlsx-Rody_2009_PMID_19272155-Gene_Symbol
Genes (108): AIF1 ARHGAP15 C1QA C1QB CCL5 CCR1 CCR2 CCR7 CD163 CD2 CD247 CD27 CD3D CD48 CD53 CD74 CD86 CORO1A CSF2RB CTSS CXCL10 CXCL11 CXCL9 DOCK2 EVI2B FCER1G FGL2 GBP1 GIMAP4 GIMAP5 GMFG GZMA GZMK HCK HCLS1 HLA-A HLA-B HLA-C HLA-DMA HLA-DMB HLA-DPA1 HLA-DPB1 HLA-DQA1 HLA-DRA HLA-DRB1 HLA-F HLA-G IDO1 IFI27 IFI30 IFI44 IFI44L IFI6 IFIH1 IFIT1 IFIT3 IGL IGLL1 IL10RA IL2RG IL7R INPP5D IRF1 IRF8 ISG15 ITGB2 ITK KLRK1 LAIR1 LAPTM5 LCK LCP2 LPXN LST1 LTB MNDA MS4A4A MS4A6A MX1 NCF2 NCKAP1L OAS1 OAS2 OAS3 PIK3CD PLAC8 POU2AF1 PRKCB PSMB9 PTPRC RAC2 RNASE6 RSAD2 SAMSN1 SASH3 SELL SELPLG SH2D1A SLA SLAMF1 SLC7A7 SLCO2B1 STAT1 STAT4 TAP1 TFEC TRA TYROBP

Column: 40425_2019_563_MOESM3_ESM.xlsx-Karn_2017_JAMAonc-MHC2
Genes (6): CD74 HLA-DMA HLA-DMB HLA-DPA1 HLA-DPB1 HLA-DRA

Column: 40425_2019_563_MOESM3_ESM.xlsx-Karn_2017_JAMAonc-T-Cell
Genes (54): ARHGAP9 BTK BTLA CD2 CD27 CD37 CD3D CD3E CD3G CD4 CD48 CD53 CXCR3 CXCR6 DOCK2 EVI2B FERMT3 GZMK ICOS IL10RA ITGAL ITK LAPTM5 LCP2 LILRB1 LY9 MYO1F NCF4 NCKAP1L P2RY10 PLEK PTPRC PTPRCAP RASAL3 S1PR4 SAMSN1 SASH3 SH2D1A SIRPG SIT1 SLA2 SLAMF1 SLAMF6 SNX20 SP140 SPI1 TBC1D10C THEMIS TIGIT TRAT1 TYROBP WAS WDFY4 ZNF831

Column: 40425_2019_563_MOESM3_ESM.xlsx-Karn_2017_JAMAonc-B-Cell
Genes (9): BLK CD19 CD79A CXCR5 FCRL1 FCRL2 FCRL5 MS4A1 TNFRSF17

Column: 40425_2019_563_MOESM3_ESM.xlsx-Karn_2017_JAMAonc-MHC1
Genes (9): HFE HLA-A HLA-B HLA-C HLA-F PSMB8 PSMB9 TAP1 TAP2

Column: 40425_2019_563_MOESM3_ESM.xlsx-Karn_2017_JAMAonc-IFN
Genes (14): CMPK2 IFI44 IFI44L IFI6 IFIT1 IFIT2 IFIT3 MX1 OAS1 OAS2 OAS3 OASL RSAD2 XAF1

Column: 40425_2019_563_MOESM3_ESM.xlsx-Karn_2017_JAMAonc-IL8-VEGF
Genes (10): ADM ANGPTL4 ANKRD37 CXCL1 CXCL2 CXCL3 CXCL5 CXCL6 CXCL8 VEGFA

Column: 40425_2019_563_MOESM3_ESM.xlsx-Ayers_PDL1_rev-Tumor_Inflammation_Signature
Genes (13): CCL5 CD27 CD274 CD276 CD8A CMKLR1 CXCR6 IDO1 LAG3 PDCD1LG2 PSMB10 STAT1 TIGIT

Column: 40425_2019_563_MOESM3_ESM.xlsx-Mantovani_M1_and_M2_Macropgages-M1_macrophage_signature
Genes (12): CD14 CD86 CXCL10 CXCL9 FCGR1A IDO1 IL6 IRF1 IRF8 JAK2 STAT1 STAT2

Column: 40425_2019_563_MOESM3_ESM.xlsx-Mantovani_M1_and_M2_Macropgages-M2_macrophage
Genes (23): CCL17 CCL2 CCL22 CCR2 CD163 CSF1R CXCL12 CXCL13 CXCL14 CXCR4 FCER2 IL10 IL13 IL4 IRF4 JAK3 MRC1 SOCS1 SP1 STAT3 STAT6 TLR1 TLR8

Column: 40425_2019_563_MOESM2_ESM.xlsx-Cell_Type-B-cells; 40425_2019_563_MOESM2_ESM.xlsx-IO_Signature-B-cells
Caption: set and read on the nCounter platform (NanoString). The expression 750 immune-related genes and **2**  Table S1. Gene membership of the immune cell type metagenes and the immune function metagenes. (XLSX 36 kb)
Genes (8): BLK CD19 FCRL2 MS4A1 PNOC SPIB TCL1A TNFRSF17

Column: 40425_2019_563_MOESM2_ESM.xlsx-Cell_Type-Cytotoxic_cells; 40425_2019_563_MOESM2_ESM.xlsx-IO_Signature-Cytotoxic_cells
Genes (10): CTSW GNLY GZMA GZMB GZMH KLRB1 KLRD1 KLRK1 NKG7 PRF1

Column: 40425_2019_563_MOESM2_ESM.xlsx-Cell_Type-Mast_cells; 40425_2019_563_MOESM2_ESM.xlsx-IO_Signature-Mast_cells
Genes (5): CPA3 HDC MS4A2 TPSAB1 TPSB2

Column: 40425_2019_563_MOESM2_ESM.xlsx-Cell_Type-Neutrophils; 40425_2019_563_MOESM2_ESM.xlsx-IO_Signature-Neutrophils
Genes (7): CEACAM3 CSF3R FCAR FCGR3B FPR1 S100A12 SIGLEC5

Column: 40425_2019_563_MOESM2_ESM.xlsx-Cell_Type-T-cells; 40425_2019_563_MOESM2_ESM.xlsx-IO_Signature-T-cells
Genes (6): CD3D CD3E CD3G CD6 SH2D1A TRAT1

Column: 40425_2019_563_MOESM2_ESM.xlsx-IO_Signature-prolif
Genes (11): ANLN CCNB1 CDC20 CENPF CEP55 EXO1 KIF2C MELK MKI67 RRM2 UBE2C

Column: 40425_2019_563_MOESM2_ESM.xlsx-IO_Signature-stroma
Genes (6): ADAM12 COL6A3 FAP LRRC32 OLFML2B PDGFRB

Column: 40425_2019_563_MOESM2_ESM.xlsx-IO_Signature-lymphoid
Genes (56): CD2 CD27 CD38 CD3D CD3E CD3G CD40LG CD48 CD5 CD6 CD7 CD79A CD8A CD8B CD96 CTLA4 CX3CL1 CXCL10 CXCL11 CXCL13 CXCL9 CXCR3 EOMES GNLY GZMA GZMB GZMH GZMK GZMM HLA-DOB ICOS IDO1 IFITM1 IFNG IGF2R IL2RG IRF4 IRF9 JAK1 JAK2 KLRB1 KLRD1 KLRK1 LAG3 LCK LY9 MS4A1 PDCD1 PRF1 PVR SLAMF7 STAT1 STAT2 TBX21 TIGIT ZAP70

Column: 40425_2019_563_MOESM2_ESM.xlsx-IO_Signature-myleoid
Genes (43): C5AR1 CCL3 CD14 CD47 CEBPB CLEC4E CLEC5A CLEC7A CSF1 CSF1R CSF3R CYBB DAB2 FCAR FCGR1A FCN1 FPR1 FPR3 HCK IL1B ITGAM ITGAX LILRA5 LILRB2 LYZ MARCO MRC1 NFAM1 NLRP3 OLR1 P2RY13 S100A8 S100A9 SERPINA1 SIRPA SIRPB2 SLC11A1 TLR1 TLR2 TLR4 TLR8 TREM1 TREM2

Column: 40425_2019_563_MOESM2_ESM.xlsx-IO_Signature-Endothelial_cells
Genes (14): BCL6B CDH5 CLEC14A DIPK2B EMCN FAM124B KDR MMRN2 MYCT1 PALMD ROBO4 SHE TEK TIE1

Column: 40425_2019_563_MOESM2_ESM.xlsx-IO_Signature-APM
Genes (7): B2M HLA-A HLA-B HLA-C TAP1 TAP2 TAPBP

Column: 40425_2019_563_MOESM2_ESM.xlsx-IO_Signature-MHC2
Genes (8): HLA-DMA HLA-DOA HLA-DPA1 HLA-DPB1 HLA-DQB1 HLA-DRA HLA-DRB1 HLA-DRB5

Column: 40425_2019_563_MOESM2_ESM.xlsx-IO_Signature-cytotoxicity
Genes (5): GNLY GZMA GZMB GZMH PRF1

Column: 40425_2019_563_MOESM2_ESM.xlsx-IO_Signature-Apoptosis
Genes (5): AXIN1 BAD BAX BBC3 BCL2L1

Column: 40425_2019_563_MOESM2_ESM.xlsx-IO_Signature-Inflammatory_chemokines
Genes (5): CCL2 CCL3 CCL4 CCL7 CCL8

Column: 40425_2019_563_MOESM2_ESM.xlsx-IO_Signature-Hypoxia
Genes (11): ADM ALDOC BNIP3 BNIP3L MXI1 P4HA1 P4HA2 PDK1 PGK1 PLOD2 SLC2A1

Column: 40425_2019_563_MOESM2_ESM.xlsx-IO_Signature-MAGEs
Genes (8): MAGEA1 MAGEA12 MAGEA3 MAGEA4 MAGEA6 MAGEB2 MAGEC1 MAGEC2

Column: 40425_2019_563_MOESM2_ESM.xlsx-IO_Signature-glycolytic_activity
Genes (10): AKT1 ENO1 GLUD1 GOT1 GOT2 HK1 HK2 LDHA SLC2A1 TPI1

Column: 40425_2019_563_MOESM2_ESM.xlsx-IO_Signature-IFN_downstream
Genes (22): APOL6 DTX3L IFI16 IFI27 IFI35 IFI6 IFIH1 IFIT1 IFIT2 IFIT3 IFITM1 IFITM2 IRF9 ISG15 MX1 OAS1 OAS2 PARP9 PSMB9 STAT2 TMEM140 TRIM21

Column: 40425_2019_563_MOESM2_ESM.xlsx-IO_Signature-Myleoid_inflam
Genes (10): AREG CCL20 CSF3 CXCL1 CXCL2 CXCL3 FOSL1 IER3 IL6 PTGS2

Column: 40425_2019_563_MOESM2_ESM.xlsx-IO_Signature-TIS
Genes (18): CCL5 CD27 CD274 CD276 CD8A CMKLR1 CXCL9 CXCR6 HLA-DQA1 HLA-DRB1 HLA-E IDO1 LAG3 NKG7 PDCD1LG2 PSMB10 STAT1 TIGIT
